Paper: PMC4562559
Gene lists read by software from the paper's tables and supplementary files (Rummagene). Names were converted to human gene symbols, whatever the organism studied; row order is not kept.

Column: phy20003-e12473.nxml--Gene_symbol
Caption: were significantly increased after the 12 weeks training and six were upregulated more than **5**  Proteoglycans expressed in m. vastus lateralis and the mRNA regulation during long-term trainingBGNOGNASPNAGRNHSPG2LUMCOL18A1CSPG4SRGNSDC3CD44GPC3SPOCK1VCANLEPRE1SPOCK2DCNSDC2PODNGPC1SDC4PODNL1GPC4SPOCK3
Genes (24): SDC4, CSPG4, P3H1, OGN, VCAN, DCN, CD44, HSPG2, AGRN, GPC1, SDC2, PODNL1, LUM, SPOCK3, COL18A1, ASPN, BGN, PODN, GPC4, SPOCK2, SPOCK1, SDC3, GPC3, SRGN
